Gene lists read by software from the paper's tables and supplementary files (Rummagene). Names were converted to human gene symbols, whatever the organism studied; row order is not kept.

Genes (16): ACKR2, C6, NDUFA6, CD80, NDUFB4, ENPP3, NDUFA5, C12orf57, C9, C7, NDUFA2, SEMA4D, C2, DIO2, PLEKHM1, ARHGEF15
Column: cb5c00114.nxml-1-Compound

Paper: PMC12186256
